Paper: PMC11666564
Source: Rummagene, which extracts columns of genes from supplementary tables. Genes are given as human symbols even where the study used another organism, and not in the table's order.

Column: fcell-12-1513426.nxml-TABLE_1-Types_of_Toll-like_receptors
Genes (8): TLR1, TLR10, TLR2, TLR4, TLR5, TLR6, TLR8, TLR9

Column: fcell-12-1513426.nxml-TABLE_2-Name
Genes (15): CCL17, CCL20, CCL22, CCL25, CCL28, CCL5, CXCL10, CXCL12, CXCL13, CXCL16, CXCL8, IL13, IL17A, IL27, IL6
